Paper: PMC12499955
Source: Rummagene, which extracts columns of genes from supplementary tables. Genes are given as human symbols even where the study used another organism, and not in the table's order.

Column: NIHMS2112782-supplement-2.xlsx-Table_S2-Table_S2_List_of_the_selected_genes_and_TaqMan_Gene_expression_Assay_for_the_present_study
Genes (12): JAG1, PPIA, NOTCH2, YWHAZ, DLL3, DLL1, JAG2, DLL4, UBC, NOTCH4, NOTCH3, NOTCH1

Column: NIHMS2112782-supplement-2.xlsx-Table_S3-Table_S3_Association_of_expression_profile_of_NOTCH_pathway_genes_with_clinical_data_of_ovarian_carcinoma_patients
Genes (8): JAG1, DLL1, NOTCH2, NOTCH1, DLL4, NOTCH3, JAG2, NOTCH4

Column: NIHMS2112782-supplement-2.xlsx-Table_S4-Table_S4_All_gene_expression_results_from_in_vitro_experiments
Genes (9): DLL3, JAG2, DLL4, NOTCH2, JAG1, NOTCH1, NOTCH3, DLL1, NOTCH4
